Paper: PMC10552747
Gene lists read by software from the paper's tables and supplementary files (Rummagene). Names were converted to human gene symbols, whatever the organism studied; row order is not kept.

Column: peerj-11-16033-s001.docx-3-Gene
Caption: and P4 samples respectively (log 2 fold change > 1.5 p value < 0.05; **Fig. S1**)  Supplementary figures and tables.Additional data showing interactors and the variants  Click here for additional data file
Genes (8): C8A, NCAM1, NOS1, LTBP1, NOS2, ITGAM, IL5RA, CR1
